Paper: PMC11172577
Source: Rummagene, which extracts columns of genes from supplementary tables. Genes are given as human symbols even where the study used another organism, and not in the table's order.

Column: ijms-25-06205.nxml-Table_2-Gene_Over-Expression
Genes (23): CDKN2B, COL17A1, CXCL10, CXCL3, DPP4, DTX3L, EGFR, GPR160, IFI16, IL12RB2, IRF5, JAG1, MMP1, NECTIN1, NOTCH1, S100A8, S100A9, SAMD9, SERPINA1, TNFRSF11A, TNFRSF11B, TNFSF10, WNT2B
